Gene lists read by software from the paper's tables and supplementary files (Rummagene). Names were converted to human gene symbols, whatever the organism studied; row order is not kept.

Genes (216): SMC3 CALM3 KLHDC8B INSIG1 SMIM24 HMGCS1 CDH6 MEIS3 PREX1 ACAT2 CD99L2 PRTG USP3 HAS3 FAM171A2 CNTFR PLCB3 ETV5 ANKMY2 LEF1 OAF LDLR PJA1 EFNB1 ZNF521 BCORL1 HMGCR H2AX FZD2 SOX21 CKAP2 EZH2 MYO9B NRGN C1orf198 DENND2A GPC3 TSPAN6 POSTN FSCN1 PHC2 SMARCA1 ZNF664 TNRC18 NUDT8 MYL4 COL4A5 OSBPL11 PEG10 GLI3 EMX2 FJX1 PTPN13 ZIC5 TMEM109 FEZF2 MACROH2A2 PKDCC TPBG TYMS SQLE EPOP OTX2 CLIP3 IRX1 WNT8B CD248 SFRP2 PDHA1 CYP26A1 MDK LMNB2 MPP2 SIX3 LHX2 IGFBP5 MAP6 COL3A1 RAI1 CCDC136 IDI1 GBX2 GREB1L NR2F1 FBN2 EMILIN1 CITED2 TFAP2B TRIM44 GPX3 IER3 LRRC4B ZFHX4 FRZB PIK3R1 PABIR2 INCENP ODC1 ACTL8 CETN2 FBN1 COL26A1 CPXM1 CCND1 ZNF580 EPHB2 COL9A2 RSPO1 MN1 SCUBE1 SP5 ZIC2 ZNF608 DLK1 TSPAN18 BAHCC1 HOMER3 ATP2B1 AVEN TMEM88 ST6GALNAC5 LIX1 PTN EFHD2 SMC1A UHRF1 CACNA1G NGFR FOXP4 CDH2 ZEB1 SALL3 SEMA7A MAP2 NKD1 BCAT1 SH3BP4 ZNF423 NR5A2 BGN SERPINH1 WLS SMOC1 PAX3 SIPA1L2 RBM24 FOXB2 FADS2 FST DPYSL5 RHOB FGFBP3 BMP2 TMEM123 COL2A1 MMP2 TPM2 TP53BP1 TNC HES6 DNAJA1 NR2F2 FADS1 BASP1 EPHA4 EPHA7 SCD5 CHD3 AIFM1 SDK2 MAP7D1 COL5A1 EFS COL4A6 APLNR HPRT1 HTATSF1 NHERF1 SNCG TNMD SOX9 DACH1 STMN2 CAPN6 MAGED1 CTXN1 ATP1A2 SACS CHD7 SPRY2 LRP2 MSI1 LHFPL6 ZEB2 AMOT WNT5B IL17RD RSPO3 LHX5 WNT5A MRC2 NTS IGDCC3 MTSS2 KIRREL1 PTPRZ1 ENC1 COL11A1 SALL1 HIPK2 DUSP6 FLNC MAP1A FDFT1 VIM EPHB3
Column: mmc2.xlsx-Up_Regulated_Genename-Ensembl_Genename; mmc2.xlsx-Up_Regulated_Genename-Genename
Caption: Supplementary data 2

Genes (431): BICDL2 ENO1 TRIB1 HTR7 SKIL IQGAP1 ADAR SLC44A1 FGF2 GAL PRKCQ ESRP1 BSPRY TUNAR EIF2AK2 CAPN1 TARS1 KIT DPPA2 RAI14 ENO2 H1-0 MRS2 P3H2 TERF1 C1GALT1 TSTD1 EIF4EBP1 PRSS8 RAC3 ZSCAN10 SBK1 PLP1 ACOT9 GRIN2D TALDO1 DDAH1 ARHGEF19 RPS8 HSD17B4 FAM169A LPCAT1 SPP1 FAT3 LSM4 INPP5D CARD11 HTR1D ZNF69 BAX TNFRSF8 MORF4L2 SPATS2L PRKX FOS CECR2 DSG2 PPM1B SERPINB9 CLU BEX5 KLKB1 SINHCAF CHCHD10 LIMA1 HAPLN3 OSBPL10 TXNIP PABPC3 DHRS3 INHBE CCDC169 SOCS1 SCNN1A IFITM1 PRR36 IFITM3 ASCC3 ATF4 ATP2A3 ZNF680 CKB ID1 UTRN ZFP42 TNNT1 GULP1 RPL39L CHP2 SPINT2 IDO1 HHLA1 HSD11B2 MARVELD3 EFR3A PSMB8 VASH2 ITM2A MT1H ZNF700 GPR160 PIM2 TC2N SLC7A5 SIRT1 AKIRIN1 NEFL UGP2 FOSL1 EEF1A1 USO1 PGAM1 KIF1A RARRES2 PABPC1 MAP7 OCLN FBXL16 TESMIN ZNF229 VSNL1 RPL12 LPAR3 ZNF626 HLA-A MYO1E CDH3 PAPSS1 OGDHL CDH1 RRM2B UTF1 EIF3D CHAC1 POU5F1B AZIN1 TXN APOBEC3C RPS12 PRDM14 PMVK SLC39A10 ZNF589 GPR176 ZC3HAV1 RPL3 DPPA4 APOE RAP1GAP2 SCG3 NPTX1 SCGB3A2 SLC2A3 MYC MAD2L2 THY1 DDB2 IRF6 FHIP1A POU3F4 PODXL GFPT1 CRIPTO3 CXADR AP1M2 PARP14 TFE3 RBPJ BST2 AP1S2 SEZ6L2 DUT CEBPB MFGE8 NPM1 VCL TTC9 EPS8L2 WWC2 CLIC4 OBSL1 TAP1 NFE2L1 CRIPTO PHLDA3 S100A10 ENPP1 OLFML3 CNTN1 GRID2 EZR OLFM2 YBX3 TDRP HEY2 TSHZ3 TNFRSF10A EDARADD ZMAT4 LARP1 H4C6 SLC6A6 LARGE2 IRF2BPL CYP2S1 TENT5B DMKN NPM3 PATJ KCNK5 VAMP8 HS3ST5 PKP2 CD9 TCEAL2 POU5F1 PGK1 CD200 DCLK1 MT1X HEPH TLE2 RFLNB CDKN1A DNASE2 ICA1 COBL PDZD4 ZNF770 CBLC EIF2AK4 NOCT EGR1 SLC16A1 PLS1 FTL SLC7A3 SKA3 SYT6 H1-1 PPL SMPDL3B HES3 PCK2 NAV2 ADAMTS16 UGT8 FLNB ZNF483 SERINC5 DPEP3 S100A11 EPCAM FRAT2 ZNF57 MT1G PRDX4 MT2A RABGAP1L GNPTAB ZNF732 NANOG CDS1 VLDLR MTHFD2 RASL11B CCN1 NLRP12 KRT18 DSP SCRN1 SORBS1 CBR1 TUBA4A APELA AASS FLT1 GRB7 VRTN HLA-DOA CLDN7 LAD1 PSME1 TMEM47 NMRK2 HERC5 TMEM132B HLA-C CLDN3 RPL10A ZBTB3 C6orf132 PGM1 MEGF10 GARIN1B RPL22L1 LAMC1 F11R RAB25 ZNF165 RAB19 ZNF649 PELI1 NDUFS5 RBM47 COX7C HLA-B UNC5D AR CLDN6 ZNF532 TNFSF11 PRDX5 PSAP DNMT3B PYGL TNFRSF10B KLRG2 SND1 TMEM125 PDPN TRIML2 SERPING1 HSPA2 PLAAT3 CDC50B STC2 ZNF844 MYO6 ECPAS CRB3 ARHGEF5 CADPS2 CDCP1 USP9X BCL2L1 CKMT1A LAPTM4B UCHL1 NANOGP8 CD24 ZNF121 FOXI3 ZNF850 ZNF717 MAL2 PLPP2 ADCY2 SLC39A14 PFKP ITGB5 TMEM158 RAB17 ST14 RGL3 FOXD3 BBC3 CGNL1 FXYD5 MDN1 TRIM22 EMB SPINT1 ZNF878 NLGN4X APP AEN MACC1 RAB20 GRHL2 EPRS1 PLAAT5 PAK1 BTF3 VGF CKMT1B SESN2 ESYT2 FGF19 ALPL USP28 LARS1 PGAM4 RCC2 LOC102724560 KDF1 FRAS1 EDIL3 H2BC3 RBPMS2 CDC50A PAWR STC1 KDR GALNT3 HCFC1R1 KCNS3 CD74 TM7SF3 PHGDH GJA1 CEBPZOS SALL2 SNRPN IGFBP4 CAPG SPART PHC1 JADE1 TBC1D1 GCNT2 PIK3CD APOBEC3B ZNF718 XBP1 IMPDH2 SPTSSB PCBP1 ZNF253 PDLIM1 ZNF486 FOXH1 DDIT4 GFPT2 PRDX6 ZNF595 POLR3G PMAIP1 CTSC ARFGEF3 HK1
Column: mmc2.xlsx-Down_Regulated_Genename-Ensembl_Genename
Caption: Supplementary data 2

Genes (432): EMB ST14 TAP1 RBM47 ZSCAN10 PPM1B FLT1 KIF1A HEY2 GPR160 ZBTB3 ZNF121 ZNF57 TMEM132B CTSC RAI14 RBPMS2 ENO2 PAPSS1 CLU NLRP12 UNC5D VGF MAD2L2 F11R NPM3 DHRS3 PAWR HAPLN3 ZC3HAV1 GRIN2D KIT UGT8 FLNB TNFRSF10B GAL ACOT9 NAV2 SMPDL3B FOXI3 RARRES2 S100A10 TRIB1 DNASE2 SOCS1 MAL2 JADE1 TFE3 DUT ESRP1 H1-1 PHGDH GCNT2 CKMT1B PMVK USP9X SLC2A3 PODXL FOXH1 TTC9 GNPTAB MARVELD3 FAM169A HTR1D LAD1 ATP2A3 SCG3 POLR3G H4C6 RPL22L1 INPP5D PRDM14 EGR1 RFLNB NPTX1 EDARADD CD200 TALDO1 HSPA2 TSHZ3 RAB19 CD24 RPL10A KCNK5 MAP7 CEBPB CECR2 CADPS2 GRB7 RAP1GAP2 OCLN MRS2 SIRT1 WWC2 MACC1 BICDL2 EDIL3 CDH1 PRDX5 ZNF483 PRDX4 ZNF717 NOCT ZNF626 LARP1 ZNF69 APOE ATF4 FRAT2 PABPC3 CXADR KCNS3 EIF2AK4 GRID2 AKIRIN1 FRAS1 COX7C PAK1 RPL3 PKP2 FOS LSM4 OBSL1 MT2A PLS1 FGF19 CDC50B THY1 ZFP42 DDAH1 VAMP8 TUNAR LIMA1 TSTD1 KDR STC2 GARIN1B ADAR ARHGEF19 IGFBP4 TXN ADAMTS16 CHCHD10 HLA-DOA PGAM4 PRKCQ RAB20 ZNF589 MYO6 SND1 RPL39L ZNF229 MT-ND5 TC2N CCN1 LARS1 PMAIP1 PCK2 TBC1D1 ZNF680 PDPN HES3 SPATS2L SORBS1 VRTN SLC39A10 BBC3 RAB25 MT1G SPINT2 TESMIN TLE2 RBPJ TDRP EEF1A1 SPP1 ID1 ZNF850 RCC2 HSD11B2 ZNF165 SBK1 CBLC MT1X HLA-A PCBP1 NMRK2 APELA HS3ST5 CGNL1 RPS12 CD9 HEPH TMEM158 TNNT1 PPL APOBEC3C FTL TENT5B ARFGEF3 CDH3 NDUFS5 CHAC1 SNRPN USP28 BSPRY TRIM22 EPRS1 SESN2 EFR3A POU3F4 NLGN4X NANOGP8 DPEP3 PYGL DMKN CAPN1 ENO1 SEZ6L2 FBXL16 TCEAL2 CDC50A TERF1 DPPA2 AR HSD17B4 PDZD4 RPS8 BTF3 DCLK1 BST2 SPINT1 CARD11 ZNF700 FGF2 PGAM1 ITGB5 EIF2AK2 HLA-B SLC16A1 TARS1 CLIC4 IFITM3 FOXD3 KDF1 GFPT2 SLC7A5 PGK1 CNTN1 MFGE8 CRB3 CKMT1A EIF4EBP1 PARP14 PLPP2 BAX LPCAT1 CLDN6 PGM1 KLKB1 HERC5 PATJ PIK3CD DSP RRM2B EPS8L2 UGP2 SCNN1A H1-0 VASH2 ZNF532 PELI1 AZIN1 TNFRSF10A GULP1 CDKN1A TM7SF3 GFPT1 PSMB8 CRIPTO3 RABGAP1L GRHL2 XBP1 OLFML3 PSME1 KLRG2 TUBA4A C6orf132 CRIPTO FOSL1 EZR AP1M2 PABPC1 SPTSSB P3H2 ASCC3 RAB17 UCHL1 RGL3 SERPINB9 NEFL MYC EIF3D NFE2L1 CDCP1 ADCY2 DPPA4 TRIML2 PRR36 RAC3 MEGF10 IQGAP1 DNMT3B ZNF770 ECPAS PFKP ZNF595 HTR7 SLC7A3 CEBPZOS EPCAM PDLIM1 ALPL MDN1 TNFRSF8 BEX5 STC1 IRF2BPL ZNF844 ENPP1 IFITM1 VCL LAMC1 ESYT2 DDIT4 SYT6 MT1H ZMAT4 TMEM125 ZNF732 SLC39A14 POU5F1B AASS ZNF649 PRKX TMEM47 KRT18 PRDX6 PLP1 APP CBR1 GPR176 SINHCAF OGDHL CKB SERINC5 GALNT3 PLAAT5 CLDN7 HLA-C PHC1 IDO1 TXNIP IMPDH2 ZNF486 PLAAT3 SLC44A1 ZNF878 CAPG RASL11B ICA1 MORF4L2 MTHFD2 DSG2 FAT3 DDB2 PSAP SKA3 UTF1 TNFSF11 INHBE OSBPL10 HCFC1R1 SKIL LARGE2 ZNF253 YBX3 FXYD5 CYP2S1 FHIP1A ITM2A PIM2 IRF6 UTRN SALL2 NANOG AP1S2 SERPING1 ZNF718 VLDLR CDS1 MT-ND6 HHLA1 USO1 PHLDA3 CLDN3 S100A11 AEN CCDC169 OLFM2 LAPTM4B NPM1 LPAR3 RPL12 SCGB3A2 SPART SCRN1 PRSS8 HK1 MYO1E H2BC3 POU5F1 APOBEC3B CHP2 GJA1 CD74 ARHGEF5 C1GALT1 VSNL1 SLC6A6 BCL2L1 COBL
Column: mmc2.xlsx-Down_Regulated_Genename-Genename
Caption: Supplementary data 2

Genes (36): CRABP1 ZNF423 WLS FSCN1 CDKN1C ACAT2 IDI1 COX8A B2M MCAM ZIC1 FGFBP3 CCND1 RRAGD CCND2 ANXA6 NR2F1 MRC2 IGFBP5 ZIC2 AHNAK SULF1 COL5A1 PRTG COL2A1 CITED2 S100A6 COL3A1 SEPTIN4 PAX3 FABP3 COLEC12 NR2F2 CD248 MMP2 PLTP
Column: mmc10.xlsx-Cluster_Genenames-hiPSC; mmc10.xlsx-Cluster_Genenames-Unnamed_1; mmc9.xlsx-CL1_GeneNames-Genename
Caption: Supplementary data 10

Genes (39): NES HMGCR CEMIP2 COL4A5 FBN2 SOX1 IGFBP3 LFNG SLC2A1 PTN EPHA7 MBD3 COL11A1 FZD3 LRP2 DTX4 ANXA1 CRMP1 NRG1 SOX21 FN1 EPHA4 DUSP6 SOX11 VIM TXNIP CTNNA2 DUSP4 CSRP2 ACTA2 SALL2 SEMA3A SOX3 ODC1 CDH2 CSRP1 FABP7 PEG10 BTG2
Column: mmc10.xlsx-Cluster_Genenames-Unnamed_3; mmc10.xlsx-Cluster_Genenames-Unnamed_4; mmc9.xlsx-CL2_GeneNames-Genename
Caption: Supplementary data 10

Genes (74): CRB3 S100A10 POU5F1B H1-1 CAVIN1 CCN1 SLC16A1 TAGLN PGAM1 C6orf132 EPS8L2 PAWR GJA1 DDIT4 ST14 BST2 CDC42BPG PRSS8 OCLN DSP CDH3 CLDN6 FST ALCAM PHLDA3 SPINT2 SFRP2 ADGRL3 IRX2 SLC7A5 S100A11 MYL9 RAI14 PHLDA1 FOXO4 KIF1A POU5F1 IQGAP1 NEFL CKB GPC4 APP PATJ ID1 MTHFD2 NHSL3 MFGE8 ESRP1 SPINT1 F11R EPCAM LDHA CGN CHCHD10 APOE MYC TCN2 DDIT3 MAP7 WFDC2 CDH1 ASS1 ADGRV1 MT1X GRHL2 ID3 KRT19 CLDN7 HCFC1R1 IGFBP4 PPL ITM2A KRT18 P3H2
Column: mmc10.xlsx-Cluster_Genenames-Unnamed_6
Caption: Supplementary data 10

Genes (74): MT1X H1-1 GJA1 PATJ CCN1 ALCAM HCFC1R1 MAP7 KRT19 DDIT4 H3C3 EPCAM SLC7A5 S100A11 NHSL3 EPS8L2 LDHA PRSS8 CKB CAVIN1 NEFL BST2 ESRP1 TCN2 IGFBP4 KRT18 PPL SPINT1 CHCHD10 CDC42BPG S100A10 MYL9 WFDC2 F11R CGN ASS1 ITM2A ID1 DDIT3 PHLDA3 ADGRV1 SPINT2 DSP TAGLN CDH1 C6orf132 SFRP2 RAI14 ID3 FOXO4 APOE ST14 IQGAP1 CRB3 CLDN7 P3H2 GPC4 POU5F1B SLC16A1 PAWR MFGE8 OCLN PHLDA1 APP MTHFD2 POU5F1 FST KIF1A MYC CLDN6 PGAM1 IRX2 CDH3 GRHL2
Column: mmc10.xlsx-Cluster_Genenames-Unnamed_7; mmc9.xlsx-CL3_GeneNames-Genename
Caption: Supplementary data 10

Genes (350): CEBPZ LCP1 BICDL2 C1GALT1 PRDX4 RBM47 TDRP PMAIP1 CYP26A1 PHC1 CHCHD10 AEN TNNT1 CRIPTO B3GNT7 BST2 GFPT2 CAPG SLC6A6 RAI14 ST14 BSPRY APOE PNP POU5F1B LIMA1 DCLK1 USP9X POU5F1 EPCAM NLGN4X TTC9 LPCAT1 ESRP1 SPINT1 IQSEC2 RAB17 TENT5B OLFML3 ZNF121 DUSP23 HS3ST5 LAPTM4B CBS IRF6 TMEM125 KCNK5 AP1M2 COL1A1 PYGL SKA3 GPC4 KRT18 KIF1A FLNB AP1S2 GALNT3 HSD17B4 CLDN7 HSD11B2 RCC2 PRKX PDPN ATP2A3 GLB1L3 CHAC1 P3H2 OLFM2 DUT PKP3 FGF2 XBP1 UGT8 CEBPB EIF2AK4 OLFM1 MAP7 RFLNB CGNL1 CHP2 PAWR NOCT HES3 CLDN6 SPINT2 H3C3 ESYT2 PDLIM1 PODXL HLA-C ACOT9 RGL3 MAL2 NANOG KRT19 ICA1 MID1IP1 PRSS8 MB21D2 VSNL1 MTHFD2 TTC39C VAMP8 HTR7 PSME1 SCNN1A ZFP42 SERPINB9 FOS RAP1GAP2 CD24 ZNF165 ARFGEF3 HLA-B VAT1L PIM2 TUNAR VCL MRS2 CLU AZIN1 SEPHS2 LRRFIP1 ALCAM EDIL3 RARRES2 COX7C MDN1 INHBE RABGAP1L IGFBP4 YBX3 SIRT1 OAT FRAS1 RASL11B PRDM14 S100A10 CEBPZOS PARP14 WWC2 GCNT2 IRF2BPL ASS1 HEY2 MT1H KDF1 GPR160 CYP2S1 TLE2 TRIM22 HSPA2 FBXL16 ROR1 NPM3 EIF2S2 RRM2B TARS1 PPM1B HCFC1R1 MBOAT1 UNC5D AKAP1 LPAR3 ACOXL LAD1 SNRPN H2BC3 SLC3A2 PIPOX LRAT ANOS1 TTLL12 ENPP1 NMRK2 FHIP1A STC2 PCK2 CBLC PGAM1 JMJD1C SNTB1 IFITM2 FOXI3 CDCP1 CBR1 MTCL1 OCLN ARHGEF19 HESX1 COBL CHPF NIBAN1 F11R CDH3 IFITM1 DRAXIN SEMA6A KDR FGF19 PAK1 VASH2 TALDO1 APOBEC3C RPL39L ZNF589 MT1G GPR176 GABRB3 PGM1 CNMD KCNS3 TMEM158 GRHL2 PATJ NAV2 RPL22L1 CKMT1B OSBPL10 SKIL RBPMS2 TNFRSF8 SERINC5 ANKRD33B MYC SEPHS1 MT1X EPRS1 USP28 TRIM25 CDC50B ZNF398 FTSJ1 SLC39A10 IMPDH2 SLC25A5 FAM169A LARP1 TUBA4A GAL CDH1 HHLA1 EIF4EBP1 IQGAP1 POLR3G SOCS1 LARS1 PRKCQ TRIML2 MFGE8 GRB7 SLC7A3 KLKB1 FOXD3 PIK3CD JADE1 EPS8L2 RAC3 H4C6 ZBTB44 GJA1 PDZD4 PSMB8 IDO1 USO1 TFE3 FAM222B NODAL SLC2A3 CLIC4 ZNF770 ZC3HAV1 GNPTAB DPPA2 MAD2L2 ZSCAN10 ID3 CNTN1 CLDN3 ERVH48-1 ID1 CKB DHRS3 APOBEC3B PPL ZNF525 CDCA7L SLC16A1 SLC38A2 P2RY1 DPPA4 VRTN ATF4 CDC42BPG CUZD1 HMOX1 TERF1 MEGF10 RAB34 ITM2A FRAT2 ADAMTS16 NTS SMPDL3B IFITM3 ZNF721 SCG3 FXYD5 PHGDH FOXH1 APELA ZNF649 AASS LDHD ADCY8 GARIN1B ABHD12B LDHA AHCY SCGB3A2 ZNF483 AKIRIN1 ADGRV1 TSTD1 DNMT3B NANOGP8 RESF1 SPATS2L SACK1H GRID2 GPR37 MYO1E SYT6 CXCL5 FZD7 DMKN C6orf132 CRB3 CARD11 UGP2 PLPP2 SLC39A14 LARGE2 CXADR CD9 CRIPTO3 TRIB1 NPTX1 EDARADD PLAAT3
Column: mmc4.xlsx-CL1_GO_Enrichments_HumanMine-Unnamed_1; mmc3.xlsx-CL1_GeneNames-Genename
Caption: Supplementary data 4

Genes (224): CD99L2 TSPYL2 TMEM169 CETN2 DPYSL4 A2M SCD5 NOS2 TP53BP1 CCDC177 SPON1 MAB21L2 DDAH2 PRSS23 TNRC18 SEMA5A COL5A1 INSIG1 PAX6 KIRREL1 FLNC UHRF1 SIPA1L2 SOX21 LMO1 PREX1 EMX2 FRZB NR2F2 HMGCS1 PTX3 TCIM ARL4C VWF SDK2 CCDC136 TMEM88 ANKRD1 PRDM16 EZH2 OTX1 ODC1 ADGRG1 PTPRS RSPO1 IGFBP5 CITED2 ATP2B1 FZD2 NR2F1 VIM SOX9 ZNF521 CDH6 SMOC1 TYMS PAX2 VAX1 PAMR1 FJX1 EPHA7 DLK1 BTBD17 CPXM1 IDI1 ZIC1 FOXG1 HS6ST2 ADGRL3 NETO2 MAPK11 LHFPL6 ID4 MDK WNT8B EFNA5 BCORL1 HES5 EPHB3 COL2A1 GNG2 AHNAK PALLD FUT8 FZD3 EFNB1 SIX3 ST6GALNAC5 DENND2A CKAP2 RAX FBN2 APLP1 FEZF1 APBA2 LRRC4B EPOP BLACAT1 SULF1 SIX6 MMP2 FABP7 ADAMTS9 PAM SOX5 ITGA5 EPHB2 ENC1 SOX11 CNTFR RHOB APC2 CDON RAI1 PTN ZEB1 SOX3 TCEAL7 TSPAN11 CDKN1C ATP1A2 BAHCC1 HMGCR COL4A6 MYLK ZFHX4 XKR5 COL9A2 FOXP4 SCUBE1 LPAR1 BTG2 DACH1 TLE4 TMEM123 DTX4 SMAD3 IGFBP3 TRIM44 ZNF608 RGMA MACROH2A2 TBC1D9 COL11A1 MAP1A SPRY1 SOX1 CDH2 IL1RAPL1 FEZF2 ETV5 MEIS3 PEG10 NELL2 IRX3 MAP2 CCNG2 LHX5 ADGRL4 LIX1 SESN3 FGFBP3 FGF8 GREB1L SP8 EPHA4 PAX3 CDH11 KLHDC8A WNT7B MSI1 CTXN1 GBX2 LHX2 PTPN13 LRP2 HES4 MAGED1 NES RADX COL3A1 FAM171A2 SALL1 NAV1 TTYH1 ACTA2 SPRY2 CLIP3 DCX CHD7 POU3F2 DUSP4 HIPK2 PAX8 LFNG ROR2 DLL1 RHOU WNT5B ZEB2 AMOTL2 NUAK2 POU3F1 COL4A5 CPS1 WLS IRS4 TSPAN18 FADS1 MN1 ACAT2 PRTG TPBG KLHDC8B TMEM109 MRC2 FBXL14 SLITRK1 DPYSL5 NRG1 CD82 PKDCC USP3 DUSP6
Column: mmc4.xlsx-CL2_GO_Enrichments_HumanMine-Unnamed_1
Caption: Supplementary data 4

Genes (191): H1-0 LPAR4 PGAP1 UGDH ZNF43 ETS1 GGH CUL4B SOX4 FERMT2 ANK2 SESN2 GPC3 EMB SLC2A1 ANXA1 APP BBS9 GDF15 TCN2 SYNE2 LTBP1 CCN1 PON2 FGFRL1 MMRN1 TMEM47 SPP1 ATP2B4 VGF CSRP2 OPTC POMK TCEAL2 ZNF738 SHISAL2B MYCN SLC7A11 ARRDC4 PCDHB5 KHDRBS2 FBN3 ZNF454 SORBS2 APLN ZNF253 BCAT1 PCBP1 ZNF107 H4C13 HLA-A COL12A1 RPS8 PAPLN PLP1 ZNF354C LRRC20 TNFRSF10B CA11 CAPN6 ZNF528 PDP1 SLC7A5 SEMA3A BTF3 TMEM74 LDOC1 OTX2 SALL2 PABPC3 FNBP1L LGR4 FOSL1 ABCA1 CTNNA2 TFPI2 ZNF850 BEX5 EGR1 TAGLN PRAG1 CDC50A LRRC8B FGD4 SERPING1 COMMD8 CADPS2 MAMDC2 FN1 DDB2 GPRIN1 TM7SF3 ENO2 PIR ISG15 PLEKHA5 COL5A2 ZNF532 CYFIP1 ADAR PDGFB SEZ6L2 PELI1 GPR50 HEPH DPYSL3 DSP USP54 MAMLD1 TXNIP IER3 TMSB15A PCDHB2 NEFM CEMIP2 CRMP1 SHISA2 ROBO1 UBE4B HDAC5 SBK1 NEFL PCDHB3 EIF3D DDIT4 IFTAP GAMT FEZ1 FZD5 ABLIM1 PDK3 GADD45A PRR36 DST CTNNBIP1 ZNF730 RPL3 MT2A PODXL2 ITGB5 DHCR7 CDC42EP3 ATF3 PLAU CYFIP2 PTPRZ1 ANP32D ZMAT4 CNTNAP2 FZD8 TBC1D1 SFRP2 LAMC1 DDAH1 ASCC3 PLK2 UPP1 EFNA2 CTPS2 BCL7A PRDX6 RPS12 BBC3 PCDHGB4 CD200 ANP32A CSRP1 C6orf141 SLC8A2 EIF2S3B TRIB3 SERPINE1 UCHL1 TXN S100A11 PHLDA2 PHLDA1 PAPSS1 ZNF93 HTR2C CCBE1 LMAN1 TNFRSF10D RAB32 SPART JAG1 CCKBR TPM1 MBD3 FAT3 CCND1
Column: mmc4.xlsx-CL3_GO_Enrichments_HumanMine-Unnamed_1; mmc3.xlsx-CL3_GeneNames-Genename
Caption: Supplementary data 4

Genes (163): MTSS2 SMC1A EMILIN1 STMN2 CHGA RNF212 CRABP1 TPM2 CAVIN1 TESC ZNF385A PLTP GDF7 HOMER3 CCND2 SYT7 COL26A1 IQSEC3 AVEN PRRT4 RNF220 LIMCH1 PMEL NHERF1 COL6A2 MPZ LMNB2 FUCA2 FOXB2 SALL3 OAF COL7A1 SEZ6 SP5 PLCB3 FST GDAP1L1 MYL9 AIFM1 SIX2 ZIC5 RENBP B2M RAMP2 CDC42EP1 PRKCA PRNP NPTX2 PCYT1B ATF5 TNIK RTN4RL2 RRAGD SNCG ITGA8 ASAP3 ITM2C SPSB4 CHD3 RSPO3 CTSK BGN AUTS2 HPRT1 S100A16 LMX1B CD74 GPX3 SMARCA1 TMEM151B RAB13 ANKRD18A FSCN1 MAL APLNR ACTL8 TCF7L1 HMGB3 RBM38 HAS3 FGFR3 NKD1 ATP1B2 SH3BP4 COX8A PDHA1 NACAD SH3BGRL3 BCOR PCSK9 NUDT8 PLVAP TGFB1 AIF1L FABP3 ADCYAP1R1 STAC2 YAP1 CACNA1G MBNL3 RDH8 EFHD2 QPRT TNS1 ECE1 CD248 PABIR2 CNP TSPAN6 ZHX2 KCNN2 ALX4 BMP2 POSTN S100A6 CBL FOXO4 IGSF8 VEGFB CACHD1 ZNF423 FOXA2 GSPT2 PAX7 ADAM11 SERPINH1 NGFR CACNA2D2 COLEC12 IRX2 PDGFRB MMP15 SULF2 CCDC6 CGN OSBPL11 PJA1 CALM3 HK1 GDPD5 CYP1B1 MCAM IGDCC3 EN1 WNT4 COL6A1 NHSL3 HS3ST4 H2AC25 FOXB1 CREB3L1 WFDC2 PDGFA ZIC2 SOX10 DDIT3 SEMA6B NDUFB11 IL17RD ANXA6 NIBAN2 CDC25B WNT5A
Column: mmc4.xlsx-CL4_GO_Enrichments_HumanMine-Unnamed_1; mmc3.xlsx-CL4_GeneNames-Genename
Caption: Supplementary data 4

Genes (24): C16orf54 TH TFAP2B ZIC3 EEF1A2 TNMD AGPAT2 ELF4 PLEKHA2 ADM NR5A2 PACSIN3 SLC30A3 SMIM24 DES LUM SIT1 MYL4 PPP1R1B ARRB1 IGFBP6 PDE2A ACTN3 PTPRN2
Column: mmc4.xlsx-CL5_GO_Enrichments_HumanMine-Unnamed_1; mmc3.xlsx-CL5_GeneNames-Genename
Caption: Supplementary data 4

Genes (24): ZNF595 INPP5D ZNF440 ZNF718 ZNF732 CDKN1A ZNF737 ZNF433 ZNF717 ZNF486 ZNF626 ZNF66 ZNF878 H1-1 ZNF443 ZNF229 PTCHD4 PHLDA3 ZNF844 CEACAM21 EDA2R ZNF700 ZNF69 ZNF680
Column: mmc4.xlsx-CL6_GO_Enrichments_HumanMine-Unnamed_1; mmc3.xlsx-CL6_GeneNames-Genename
Caption: Supplementary data 4

Genes (225): ITGA5 SESN3 SCUBE1 FBXL14 NUAK2 NR2F2 APC2 PAX2 TYMS AHNAK FAM171A2 NR2F1 CNTFR KIRREL1 A2M WNT7B MSI1 FRZB FLNC ENC1 CD82 DDAH2 DPYSL5 FJX1 ACTA2 ZNF521 CDH11 ODC1 COL4A6 LHFPL6 SMAD3 ADGRG1 NETO2 UHRF1 IDI1 RHOB MAP2 EPHA7 RADX MEIS3 MRC2 OTX1 SALL1 SLITRK1 FADS1 TMEM123 EMX2 EPHB2 LPAR1 TBC1D9 FGF8 EPHB3 SPRY2 FZD3 FUT8 CKAP2 BTBD17 DLK1 DTX4 SOX21 VIM EPOP CPXM1 MARCHF4 POU3F1 EFNA5 APBA2 EPHA4 SULF1 IL1RAPL1 TRIM44 COL5A1 MMP2 TMEM169 DPYSL4 LFNG FOXG1 DUSP4 ATP2B1 KLHDC8B NRG1 CDH2 SPRY1 RSPO1 TP53BP1 TMEM109 NAV1 CPS1 XKR5 TCEAL7 COL9A2 TMEM88 HIPK2 ROR2 PRTG ST6GALNAC5 NOS2 LIX1 GNG2 SPON1 PAM FEZF1 CHD7 TCIM FEZF2 PTPN13 TSPAN11 COL4A5 SOX1 APLP1 CLIP3 IGFBP5 CCDC177 NELL2 RAI1 VAX1 MYLK LHX2 INSIG1 PAX6 ADGRL3 PTN ATP1A2 RAX ID4 ADAMTS9 IRS4 TPBG CDH6 ZEB1 LRP2 DENND2A CDON CD99L2 MAGED1 PAMR1 HS6ST2 MAP1A NES ANKRD1 SIX3 PKDCC ZEB2 GBX2 CITED2 CCDC136 DACH1 LMO1 PEG10 EZH2 SP8 WNT8B CCNG2 GREB1L IGFBP3 LRRC4B TLE4 KLHDC8A USP3 PALLD FBN2 PRSS23 TSPYL2 IRX3 TNRC18 COL3A1 HES4 DCX SCD5 ZFHX4 PTPRS PTX3 RHOU SOX3 SOX11 CDKN1C ZNF608 SEMA5A WLS VWF CTXN1 WNT5B PREX1 SOX9 SMOC1 SOX5 HMGCR BLACAT1 DLL1 ADGRL4 COL2A1 SIX6 PRDM16 BTG2 ARL4C DUSP6 FZD2 TTYH1 FGFBP3 MAPK11 EFNB1 BCORL1 ETV5 MDK HES5 COL11A1 SIPA1L2 TSPAN18 MN1 HMGCS1 MACROH2A2 LHX5 MAB21L2 BAHCC1 RGMA SDK2 CETN2 FOXP4 PAX8 POU3F2 AMOTL2 PAX3 ACAT2 FABP7 ZIC1
Column: mmc3.xlsx-CL2_GeneNames-Genename
Caption: Supplementary data 3

Paper: PMC7347010
